Paper: PMC12603794 (part 2 of 2)
Source: Rummagene, which extracts columns of genes from supplementary tables. Genes are given as human symbols even where the study used another organism, and not in the table's order.

Column: ALZ-21-e70894-s001.xlsx-Table_S9-Table_S9_Results_of_differential_protein_abundance_analysis_for_memory_adjusted_for_APOE4_status
Genes (406): AAGAB, AASDHPPT, ACHE, ACSF2, ACVR2A, ADAM23, ADAT1, ADGRL3, ADPRS, AGAP2, AGAP3, AGFG1, AHSA1, AK1, AKR1B1, AKR1C4, AKT1, AKT3, AMIGO1, AMPH, AP1B1, AP1G2, ARF1, ARF3, ARHGAP30, ARHGDIB, ARHGEF16, ARL2BP, ARL8A, ARRDC3, ASB8, ASB9, ATE1, ATG7, ATP5PF, ATP6V1F, B4GALT6, BCCIP, BEX4, BLOC1S1, BOLA3, BORCS5, BPNT1, BRICD5, BRSK2, BSG, BTLA, C11orf68, C1QL2, C1QTNF1, CA11, CAB39, CAB39L, CADM3, CALB2, CALY, CAMK2A, CAMK2B, CAMK2D, CAMLG, CAND1, CASK, CBLN2, CBLN4, CBR3, CCK, CCL14, CCT5, CD200, CD55, CERT1, CES3, CFL1, CHGB, CHIT1, CHL1, CHN1, CHST10, CHST5, CINP, CNOT1, CNOT9, CNP, CNRIP1, CNTN5, COL23A1, COL6A2, COL9A3, COX5A, CPNE6, CRK, CRKL, CRTAC1, CRYL1, CSTB, CYB5R4, CYRIB, DARS1, DCC, DCLK1, DCUN1D1, DEFB1, DIMT1, DKK3, DLG2, DLG4, DLK2, DNAJB9, DNAJC30, DOC2B, ECE1, ECM1, EFHD2, EGLN2, EIF1AD, EIF4B, EIF4G2, ELAVL2, EMC4, ENO1, EPHA10, EPHA3, EPHA4, EPHA5, EPN1, EPS8L1, F5, FABP3, FAF2, FAM162A, FAM163B, FAM174A, FGFR1, FHIT, FKBP1A, FSTL4, G3BP2, GAGE2A, GAP43, GARS1, GAS7, GDI2, GFRA2, GGA3, GLRX3, GLT8D1, GLUL, GPC3, GPI, GRN, GSTA1, GUCA2B, GUK1, HAGH, HAGHL, HARS1, HBE1, HBQ1, HERC1, HMGCS1, HMGCS2, HOMER1, HPRT1, HS6ST3, HSP90AA1, HSP90AB1, ICAM5, IDI1, IGBP1, IGLON5, IRF1, ISOC1, ITGB1BP2, JAG1, KBTBD11, KERA, KPNB1, LACTB2, LANCL1, LANCL2, LCN1, LGALS1, LIN7A, LIN7B, LINGO1, LINGO3, LRFN2, LRFN3, LRP1, LRP6, LRRFIP2, LRTM2, MAP1LC3A, MAP2K1, MAP4K1, MAPK1, MAPK10, MAPK3, MAPRE3, MAZ, MCEE, MDGA2, MDH1, MET, MFGE8, MLEC, MMP10, MMP8, NCAN, NCK2, NCKIPSD, NCOA7, NDUFAF8, NECAB1, NEFH, NEFL, NEGR1, NETO1, NKIRAS1, NPTX1, NPTX2, NPTXR, NRCAM, NRGN, NSFL1C, NT5DC3, NTNG1, NTS, NUDT11, NUDT2, NUDT3, PA2G4, PAFAH1B2, PCDH1, PCOLCE2, PCSK1, PCSK2, PDCD5, PDE1A, PDE1B, PDGFA, PDHX, PDLIM4, PDYN, PEA15, PEBP1, PEX14, PFDN2, PFDN4, PGAM1, PGAM2, PHPT1, PHYHIPL, PI3, PIANP, PILRA, PLCD1, PLPBP, PLXNA1, PLXNA4, PNMA2, PPIA, PPIL1, PPM1F, PPME1, PPP1R1A, PPP1R2, PPP2R1A, PPP2R5A, PPP2R5D, PPP3R1, PRDX3, PROK2, PRSS1, PRTFDC1, PSMB2, PSMB5, PSMB6, PTP4A1, PTPA, PTPN11, PTPRJ, PTPRR, PUDP, PXDNL, QPCTL, RAB13, RAB3IL1, RABL6, RBBP4, RBFOX2, RCAN2, RDX, REG1A, RETN, REXO2, RGMB, RHOT1, RNASE13, RNF31, RTN4R, RTN4RL1, RWDD1, S100A16, SCG5, SCGN, SDF2, SEMA3G, SEMA5B, SEMA6B, SENP8, SERPINB2, SERPINE1, SEZ6L, SFN, SH3BGRL2, SH3PXD2B, SHANK3, SHD, SIGLEC7, SLIT2, SMAP1, SMIM9, SMOC1, SMOC2, SMURF1, SPART, SPATC1L, SPINK2, SPP1, SST, ST8SIA4, STATH, STMN1, STMN2, STOML2, SUMO3, SUMO4, SUN3, SYAP1, SYT5, TAX1BP3, TBCB, TBCE, TCEAL3, TCEAL5, THAP11, THRB, THSD1, THY1, TIPRL, TLNRD1, TMEM132B, TMEM132D, TMOD2, TMOD3, TNFRSF11B, TNFRSF21, TP53I3, TPT1, TRAPPC3, TREM1, TRIM21, TRIM9, TSN, TSTD1, TTC1, TTC9, TXNL4B, TXNRD1, TYK2, UBA1, UBE2E3, UBE2H, UBE2I, UBE2N, UBE2Z, UBL4A, UBTD2, UCHL1, UFC1, UGP2, ULBP2, UNC5D, USP14, USP4, VEGFC, VIP, VOPP1, VPS4A, VSNL1, VTA1, VWC2, WARS1, WBP2, WFDC1, WIF1, WNT16, WNT7A, YWHAB, YWHAE, YWHAG, YWHAH, YWHAQ, YWHAZ, ZNF526

Column: ALZ-21-e70894-s001.xlsx-Table_S10-Table_S10_Results_of_differential_protein_abundance_analysis_for_executive_function_adjusted_for_APOE4_status
Genes (392): ACE, ACHE, ACSF2, ACVR2A, ADAM23, ADAMTSL2, ADAT1, ADGRB1, ADGRB2, ADGRB3, ADGRL3, AGFG1, AGXT, AK1, AKR1C4, AKT1, ALCAM, AMIGO1, AOC1, APLP1, APLP2, APOA2, ARHGAP30, ASB9, ATP6V1F, B4GALT6, BCCIP, BMPR2, BORCS5, BPNT2, BRICD5, BRSK2, BSG, C11orf87, C1GALT1C1, C1QL2, C1QTNF4, CA10, CA11, CAB39, CAB39L, CACNA2D3, CADM2, CADM3, CALY, CAMK2B, CAMK2D, CAMLG, CAND1, CBLN2, CBLN4, CCK, CD200, CD274, CD55, CDON, CEP20, CFH, CHGA, CHGB, CHIT1, CHL1, CHN1, CHRD, CHRDL2, CHST10, CLEC2L, CLSTN1, CLSTN2, CNP, CNRIP1, CNTN3, CNTN4, CNTN5, CNTNAP2, COL23A1, COL6A1, COL9A3, COX5A, CPA1, CPVL, CRTAC1, CUTA, CYBC1, DARS1, DCC, DCUN1D1, DDI2, DKK3, DLG2, DLG4, DLK2, DLL1, DNAJB11, DNAJB12, DNAJC30, DPCD, DUSP3, ECM1, EFNA2, EFNA3, EFNA5, EFNB2, EFNB3, EIF4B, EIF4G2, ELAVL2, EMC4, ENPP2, ENPP5, EPHA10, EPHA4, EPHA5, EPHB2, EPHB6, FABP3, FAM163B, FAM174A, FAM219B, FBLN7, FCER2, FGF19, FGFR1, FGFR3, FSD1, FSTL4, FZD5, FZD8, FZD9, GABBR2, GAGE2A, GAGE2D, GALNT13, GALNT9, GARS1, GFRA2, GLRX3, GLTP, GPI, GRIA4, GSTA1, GUK1, HAPLN4, HBQ1, HID1, HOMER1, HS6ST3, HSD11B1, HYOU1, ICAM5, IDS, IFNLR1, IGBP1, IGLON5, IGSF3, IGSF8, IL6ST, ILKAP, ING4, IRF1, ITGB1BP2, JAG1, JAM2, KBTBD11, KIAA1549L, KIF1C, KIRREL2, KIRREL3, L1CAM, LACTB2, LDLRAD3, LIMD1, LIN7A, LIN7B, LINGO1, LINGO3, LRFN2, LRFN4, LRP11, LRP12, LRP8, LRRC4C, LRRC52, LRRTM1, LRRTM2, LRTM2, MAD2L1BP, MAN1A2, MANBA, MANSC1, MAP2K1, MAP4K1, MAPK1, MAPKAPK2, MAPRE3, MAZ, MDGA2, MED11, MEOX1, MERTK, MET, MFGE8, MGAT3, MICOS10, MLEC, MMP10, MMP8, N4BP2L2, NBL1, NCAM1, NCAN, NCKIPSD, NECTIN1, NEFH, NEFL, NEGR1, NEO1, NETO1, NETO2, NEU1, NFASC, NGDN, NKIRAS1, NOG, NPTN, NPTX1, NPTX2, NPTXR, NRCAM, NRG3, NRXN1, NSDHL, NT5DC3, NTM, NTNG1, NTRK2, NTRK3, NTS, NUBP1, NUDT2, NUTF2, NXPH1, OLFM1, OPCML, PAPPA, PCDH1, PCDH17, PCSK1, PCSK1N, PCSK2, PDE1B, PDLIM4, PDYN, PEA15, PET117, PFDN2, PFDN4, PHPT1, PHYHIPL, PIANP, PIN1, PLCD1, PLXNA1, PLXNA4, PLXNC1, PLXND1, PNLIPRP1, PNMA2, PNPO, PON2, PPIL1, PPME1, PPP1R1A, PPP1R2, PPP2R1A, PPP2R5D, PRSS27, PRTFDC1, PSMB6, PSMC3IP, PTHLH, PTPA, PTPRJ, PTPRR, PTPRS, QPCT, QPCTL, RAB14, RAB24, RAET1L, RELN, RELT, RGMA, RGMB, RNASE13, ROBO1, ROBO2, RSPO1, RSPO3, RTN4R, RTN4RL1, S100A16, SCARF1, SCG5, SCN3B, SDC3, SDF2, SEMA3G, SEMA4A, SEMA4D, SEMA5B, SEMA6B, SEMA6D, SEMA7A, SERPINB2, SERPINE1, SEZ6L, SFN, SH3PXD2B, SLIT1, SLITRK1, SLITRK3, SLITRK5, SMAP1, SMIM24, SMIM9, SMTN, SNAPIN, SOD2, SORCS1, SORCS3, SPATC1L, SPON2, SRXN1, SST, ST8SIA4, STATH, STX10, SURF1, TAC1, TAFA5, TATDN1, TBCE, TCEAL3, TCEAL5, TFPI2, THOP1, THPO, THSD1, TIMP4, TLNRD1, TMCC3, TMEFF1, TMEM132A, TMEM132B, TMEM132D, TMEM38B, TMOD2, TMOD3, TMX3, TNFRSF11B, TNFRSF21, TNR, TRAPPC3, TREM1, TTC9, TYRO3, UBA1, UBE2H, ULBP2, UNC5A, UNC5C, UNC5D, USP14, VAC14, VAMP2, VEGFC, VIP, VMAC, VOPP1, VTA1, VWC2, WAS, WBP2, WIF1, WNT16, YWHAB, YWHAE, YWHAG, YWHAH, YWHAZ, ZBTB10

Column: ALZ-21-e70894-s001.xlsx-Table_S11-Table_S11_Results_of_differential_protein_abundance_analysis_for_language_adjusted_for_APOE4_status
Genes (360): ACE, ACHE, ACVR2A, ADAM23, ADAT1, ADGRB1, ADGRB2, ADGRL3, ADPRS, AGFG1, AHSA1, AIDA, AK1, AKR1C4, ALCAM, AMIGO1, ARAF, ARF1, ARHGAP30, ARHGDIB, ARHGEF16, ARL8A, ASB9, ATP5PF, ATP6V1F, B4GALT6, BCCIP, BLVRA, BOLA3, BORCS5, BRICD5, BRSK2, C11orf87, C1QL2, C1QTNF4, CAB39, CAB39L, CACNA2D3, CADM2, CADM3, CAMK2A, CAMK2B, CAMK2D, CAMLG, CAND1, CASK, CBLN2, CBLN4, CBR3, CCK, CCT5, CD109, CD200, CD274, CD55, CDC42, CDON, CES3, CFL1, CHGB, CHIT1, CHL1, CHN1, CHST10, CINP, CLSTN2, CNP, CNRIP1, CNTN5, CNTNAP2, COL23A1, COL9A3, COPS5, COX5A, CRTAC1, CSRP2, CSTB, CSTPP1, CXCL8, DARS1, DCC, DCUN1D1, DKK3, DLG2, DLG4, DLK2, DNAJC30, DPCD, ECE1, ECM1, EFNA3, EFNB2, EFNB3, EIF1AD, EIF4B, EIF4G2, ELAVL2, ELFN2, ENO1, ENPP2, EPHA10, EPHA4, EPHA5, EPHB6, EPN1, FABP3, FAF2, FAM163B, FCER2, FGFR1, FKBP4, FSD1, FUT5, FZD5, G3BP2, GAGE2A, GARS1, GAS7, GFRA2, GLRX3, GOLGA7, GPC3, GPI, GUK1, HAGH, HARS1, HBQ1, HOMER1, HOXA5, HS6ST3, HYOU1, ICAM5, IGBP1, IGFBP2, IGFBP5, IGLON5, IGSF8, IL6ST, ING4, IRF1, ITGB1BP2, JAG1, KBTBD11, KERA, KIF1C, KIRREL2, KLHL41, LACTB2, LANCL2, LIN7A, LIN7B, LINGO1, LINGO3, LRFN2, LRP12, LRP6, LRP8, LRRFIP2, LRRTM2, LRTM2, LZIC, MANBA, MANSC1, MAP1LC3A, MAP2K1, MAP4K1, MAPK1, MAPK10, MAPK3, MAPRE3, MAZ, MCEE, MDGA2, MEOX1, MET, MFGE8, MLEC, MMP1, MMP10, MMP8, NCAN, NCK2, NCKIPSD, NCOA7, NDUFAF8, NECTIN1, NEFH, NEFL, NEGR1, NETO1, NKIRAS1, NPTX1, NPTX2, NPTXR, NRCAM, NRG3, NRXN1, NSDHL, NT5DC1, NT5DC3, NTM, NTNG1, NTS, NUDT2, NUTF2, OLA1, OLFM1, OPCML, PAFAH1B2, PCDH1, PCOLCE2, PCSK1, PCSK1N, PCSK2, PDCD5, PDE1B, PDHX, PDLIM4, PDLIM5, PEA15, PEBP1, PFDN2, PFDN4, PHPT1, PHYHIPL, PI3, PIANP, PKM, PLCD1, PLEKHF2, PLPBP, PLXNA1, PLXNA4, PMM2, PNMA2, PPIA, PPIL1, PPM1F, PPME1, PPP1R1A, PPP1R2, PPP2R1A, PPP2R5D, PPP3R1, PRDX3, PRKACA, PRTFDC1, PSENEN, PSMB2, PSMB5, PSMB6, PSMD9, PSME2, PTPA, PTPRJ, PTPRR, PTPRS, PUDP, QPCT, QPCTL, RAB24, RAC2, RBBP4, RBP4, RDX, REXO2, RGMB, RNASE13, ROBO2, RSPO3, RTN4R, RTN4RL1, RWDD1, S100A16, SCARF1, SCG5, SCN3B, SDF2, SEMA3G, SEMA5B, SERPINB2, SERPINE1, SEZ6L, SFN, SH3PXD2B, SIGLEC7, SLITRK1, SMAP1, SMIM9, SMOC2, SNX15, SOD2, SOD3, SORCS1, SPART, SPATC1L, SRI, SRXN1, ST8SIA4, STMN2, SUN3, SYAP1, TATDN1, TAX1BP3, TBCE, TCEAL3, TCEAL5, THBS1, THRB, THSD1, THY1, TIMP1, TIPRL, TKFC, TLNRD1, TMEFF1, TMEM132B, TMEM132D, TMOD2, TMOD3, TNFRSF10D, TNFRSF11B, TNFRSF17, TNFRSF21, TNR, TP53I3, TRAPPC3, TREM1, TRMT6, TSTD1, TTC9, TYRO3, UBA1, UBE2H, UBE2I, UBE2N, UFC1, UGP2, ULBP2, UNC5A, UNC5D, USP1, USP14, USP21, VEGFC, VIP, VTA1, VWC2, WARS1, WBP2, WIF1, WNT16, YWHAB, YWHAE, YWHAG, YWHAH, YWHAQ, YWHAZ, ZFAND1, ZNF526

Column: ALZ-21-e70894-s001.xlsx-Table_S12-Table_S12_Results_of_differential_protein_abundance_analysis_for_longiutidnal_memory_adjusted_for_APOE4_status
Genes (668): AAGAB, ABHD5, ACBD7, ACE, ACHE, ACP1, ACP6, ACVR2A, ADAM23, ADAMTSL1, ADAMTSL2, ADAT1, ADGRB1, ADPRH, AFM, AGAP3, AGFG1, AGR2, AHSA1, AIMP1, AK1, AKR1B1, AKR1C4, ALCAM, ALDOA, AMPH, ANAPC7, ANTXR2, AP1B1, APLP1, APOA1, APOL1, ARF1, ARF3, ARHGAP30, ARHGEF16, ARL2, ARMC5, ASB9, ASPSCR1, ATE1, ATG7, ATP13A1, ATP5PF, ATP6V1F, ATRN, AUH, B3GNT2, B4GALT1, B4GALT2, B4GALT6, BAG6, BATF, BCCIP, BCDIN3D, BCHE, BMP4, BMP5, BMP6, BOLA3, BORCS5, BPNT2, BRSK2, BSG, BTD, BTG1, C11orf87, C14orf93, C1GALT1C1, C1QL2, C1RL, C1orf210, C21orf91, C5, C8G, CAB39, CAB39L, CABP7, CACNA2D3, CADM2, CADM3, CALB2, CALCB, CALY, CAMK2A, CAMK2B, CAMK2D, CAMLG, CAND1, CARD18, CBFB, CBLN4, CCDC24, CCK, CCL25, CD177, CD1B, CD2, CD200, CD248, CD27, CD274, CD4, CD55, CD86, CDK5RAP3, CDKL2, CDKN2B, CDNF, CDON, CELA2A, CEP20, CES3, CFI, CFL1, CFP, CGREF1, CHCHD7, CHFR, CHIT1, CHL1, CHN1, CHRD, CHRDL2, CHST1, CHST10, CHST15, CINP, CLEC2L, CLEC4C, CLEC4D, CLNK, CLUL1, CNOT1, CNP, CNRIP1, CNTN3, CNTN5, COASY, COL9A1, COL9A3, COLGALT1, COMTD1, COX5A, CPB2, CRK, CRKL, CRP, CRPPA, CRTAC1, CRYZL1, CSDC2, CSF3R, CTF1, CUTA, CXCL6, CYB561D1, CYBC1, CYTH1, DARS2, DCC, DCLK1, DCUN1D1, DCUN1D5, DDAH1, DDX25, DFFA, DIPK1C, DKK3, DKK4, DLAT, DLG2, DLG4, DLK1, DLK2, DLL1, DNAJB9, DOC2B, DSG2, DTD2, DYNC1LI2, ECM1, EDC4, EFHD2, EFNA3, EFNB2, EFS, EIF4B, EIF4G2, ELAVL2, ELFN2, EMG1, EMILIN3, ENG, ENO1, ENO2, EPHA10, EPHA3, EPHA5, EPHB2, EPHB4, EPHB6, EPN1, EPS15L1, ESAM, ETV7, F10, F9, FABP3, FAF2, FAHD1, FAM110A, FAM151B, FAM163B, FAM177A1, FAM20A, FAM241A, FAM3D, FAP, FCER2, FCGR1A, FETUB, FGD2, FGF19, FGFR3, FGL1, FH, FHIT, FKBP1A, FMO3, FOXO1, FREM1, FSD1, FZD5, FZD8, FZD9, GABARAP, GABARAPL1, GAGE2A, GAP43, GARS1, GAS7, GC, GDA, GDI1, GDPD1, GFRA2, GFUS, GGA3, GGCT, GGT5, GHR, GHRH, GLIPR2, GLTP, GLUL, GNAI3, GOLPH3, GPI, GPX3, GRM4, GSTA2, GSTZ1, GUK1, GZMK, H1-10, H2AC1, H2AC11, H2AC25, H2BC12, H2BC21, H2BC26, H3C1, HABP2, HAGH, HAGHL, HAX1, HBE1, HCLS1, HDGFL1, HDGFL3, HEMK2, HES6, HHIP, HID1, HK1, HMGCS2, HOMER1, HOPX, HPRT1, HS3ST3A1, HS6ST3, HSP90AB1, HSPH1, HYKK, ICAM2, ICAM5, IDI1, IFIT2, IFNA14, IGBP1, IGLON5, IGSF8, IL12B, IL15, IL17RA, IL19, IL1RAP, IL3RA, IL5RA, IRF1, IRF6, ISOC1, ITGB5, JAG1, JAK2, JAM2, KBTBD11, KCTD2, KIRREL2, KLHL3, KMT2C, KRT19, LACTB2, LANCL1, LCP1, LECT2, LGALS1, LIN7A, LIN7B, LMNB2, LMO4, LRFN2, LRIG3, LRP12, LRP2, LRP6, LRRN1, LRRTM2, LRTM2, LTBP4, LUM, MAGED1, MANSC1, MAP1LC3A, MAP1LC3B, MAP1LC3B2, MAP2K1, MAP2K5, MAP4K1, MAPK1, MAPK6, MAPK8, MAPK9, MAPRE3, MAT1A, MAT2B, MCEE, MDGA2, MDH1, MED11, MET, MGAT3, MINPP1, MLEC, MMP1, MMP10, MMP13, MMP3, MOB4, MPI, MRC2, MRPL55, MST1, MTMR7, MVK, MXRA8, MYORG, MZB1, NAALADL1, NAPB, NBL1, NCAN, NCK2, NCKIPSD, NCOA7, NECAB3, NECTIN1, NEFH, NEFL, NEGR1, NETO1, NFASC, NFIA, NID2, NIP7, NME1, NOTCH1, NOTCH3, NOTUM, NPTX2, NPTXR, NRCAM, NRGN, NRP2, NSFL1C, NT5DC3, NTM, NTNG1, NTRK2, NTS, NUDT2, NUDT3, NUDT7, OAT, OGFR, OLAH, OLFML3, OPCML, OTC, OTULIN, PCDH1, PCSK1, PCSK2, PDCD5, PDE1B, PDE4C, PDGFRA, PDHX, PDK2, PDLIM4, PDYN, PEA15, PEBP1, PELI2, PEX14, PFDN2, PFDN4, PGAM1, PGD, PGK1, PGP, PHPT1, PHYHIPL, PIANP, PICK1, PIGR, PIR, PLA2G12B, PLA2R1, PLCB1, PLCD1, PLEKHO2, PLXNA1, PLXNA4, PLXND1, PMF1, PNMA2, POFUT3, POP7, PPIA, PPIL1, PPME1, PPP1R1A, PPP1R2, PPP3R1, PPP4R3A, PRDX3, PROC, PROCR, PRRG4, PRTFDC1, PRTG, PSMA1, PSMA2, PSMA4, PSMA7, PSMB10, PSMB2, PSMB3, PSMB5, PSMB6, PSPH, PTER, PTK7, PTPA, PTPMT1, PTPRJ, PTPRR, PUDP, PYCR1, QPCT, RAB3IL1, RABL6, RAD51C, RBFOX1, RBFOX2, RBM3, RBP4, RDH16, RELT, RFNG, RGMA, RGMB, RHOT1, RLBP1, RNASE13, RND1, RNF122, RNF215, ROBO1, ROBO2, ROCK2, ROR1, RPL26L1, RSPO1, RSPO3, RTN4R, RTN4RL1, S100A13, S100A16, SAP30, SARS1, SCARF1, SCFD1, SCG5, SCN3B, SDC3, SDF2, SELE, SELENOS, SEMA3G, SEMA5A, SEMA5B, SEMA6D, SEMG1, SENP8, SERPINA12, SERPINA4, SERPINA7, SERPINB2, SERPIND1, SERPINF2, SEZ6L, SEZ6L2, SFN, SFRP1, SFRP4, SH3BGRL2, SH3GL2, SH3PXD2B, SHANK3, SHMT2, SLAMF7, SLIT2, SLITRK1, SLITRK5, SMAD5, SMAP1, SMARCC1, SMOC1, SMOC2, SMURF1, SNRPF, SNU13, SNX4, SORCS1, SPACA3, SPART, SPATA46, SPATC1L, SPC25, SPINK13, SPINK2, SPON2, SPP1, SPRN, ST13, ST8SIA1, STAR, STATH, STC1, STMN1, STMN2, STMN4, SUB1, SUFU, SUMO2, SUMO3, SUMO4, SURF1, SYNE2, SYT2, SYT5, TAC1, TAGLN2, TATDN1, TATDN3, TBCA, TCEAL3, TCEAL5, TEK, TFF3, TGFBI, TGM4, TIE1, TIMM13, TIPRL, TMEFF1, TMEM132B, TMEM132D, TMIGD2, TMOD2, TMOD3, TMX3, TNFRSF18, TNFRSF21, TNXB, TP53I11, TPT1, TRAPPC3, TREM1, TRIM3, TRIM9, TRIML1, TSN, TSSK1B, TST, TSTD1, TTC1, TTC9, TXNRD1, UBE2H, UBE2M, UBE2N, UBE2Z, UBL4A, UCHL1, UCHL5, UFC1, UGP2, UNC5C, UNC5D, USP14, VCAM1, VCPIP1, VCX, VIP, VIT, VPS29, VPS4A, VSNL1, VWC2, WFDC2, WIF1, WNT10B, WNT5B, WTAP, YAE1, YWHAB, YWHAE, YWHAG, YWHAH, YWHAZ, YY1, ZBTB33, ZNF483, ZRANB1

Column: ALZ-21-e70894-s001.xlsx-Table_S13-Table_S13_Results_of_differential_protein_abundance_analysis_for_longiutidnal_executive_function_adjusted_for_APOE4_status
Genes (387): ABHD5, ACBD7, ACE, ACHE, ACVR2A, ACVRL1, ADAM23, ADGRB1, ADPRS, AGAP3, AGFG1, AGR2, AIMP1, AKT1, ALCAM, AP1B1, APLP1, ARF1, ARF3, ARF5, ARHGAP30, ARHGEF16, ARL2, ARL4D, ASB9, ASPSCR1, ATE1, ATG7, ATP5PF, ATP6V1F, B3GNT6, B4GALT6, BATF, BCCIP, BCDIN3D, BLOC1S1, BMP5, BMP6, BORCS5, BPIFA2, BPNT1, BRICD5, BRSK2, BSG, C1QL2, C21orf91, C4orf36, CAB39, CAB39L, CABP7, CACNA2D3, CADM2, CADM3, CALCB, CAMK2A, CAMK2B, CAMK2D, CAMLG, CAND1, CBLN4, CBR3, CCDC24, CCK, CCL25, CD164L2, CD2, CD200, CD248, CD274, CD28, CD55, CD83, CDH7, CELA2A, CFL1, CHCHD7, CHFR, CHIT1, CHL1, CHN1, CHRDL2, CHRNB3, CHST2, CINP, CLEC2L, CLUL1, CNOT1, CNP, CNRIP1, CNTN5, COL9A1, COMTD1, COX5A, CRYZL1, CSF3R, CUTA, CYTH1, DCC, DCUN1D1, DCUN1D5, DDIT3, DKK3, DKK4, DLG2, DLG4, DLK2, DNAJB9, DOC2B, DPYSL5, DTD2, ECM1, EED, EFHD2, EIF4B, EIF4G2, ELAVL2, ELL, ENO1, ENPEP, EPHA10, EPHA5, EPHA8, EPHB6, EPN1, ESAM, EXTL2, FABP3, FAF2, FAHD1, FAM163B, FAM3C, FAM3D, FBLN1, FGFR3, FOXO1, FSD1, FZD8, FZD9, GAGE2A, GAP43, GARS1, GAS7, GCSH, GDI1, GDPD1, GFRA2, GGA3, GHR, GLRX3, GLTP, GPI, GSTA3, GUK1, HAGH, HAGHL, HAX1, HBE1, HDGFL3, HID1, HMGCS1, HMGCS2, HOMER1, HS6ST3, HSPH1, HYKK, ICAM5, IDI1, IFNA14, IGBP1, IGLON5, IL18RAP, IRF1, IRF6, ISOC1, ITGB5, JAG1, JAM3, KBTBD11, KCTD2, KMT2C, KRTDAP, LANCL1, LGALS1, LIN28B, LIN7A, LIN7B, LMO4, LRFN2, LRRN1, LRTM2, LYG2, LZIC, MANSC1, MAP1LC3A, MAP2K1, MAP4K1, MAPK1, MAPK10, MAPK3, MAPRE3, MAZ, MDGA2, MET, MLEC, MMP10, MMP13, MMP3, MPI, MRPL12, MRPL55, MTMR7, MVK, NADK, NBL1, NCAN, NCK2, NCKIPSD, NCOA7, NDUFAF8, NECAB3, NECTIN1, NEFH, NEFL, NETO1, NETO2, NEURL4, NFIA, NKIRAS1, NME1, NMRAL1, NOTUM, NPLOC4, NPTX2, NPTXR, NRCAM, NT5DC3, NTN1, NUDT11, NUDT7, OLFML3, OPHN1, OTULIN, PCDH1, PCSK1, PDCD5, PDE1B, PDGFRA, PDHX, PDK2, PDLIM4, PDYN, PDZD7, PEBP1, PFDN2, PFDN4, PGAM1, PGAM2, PGD, PHPT1, PHYHIPL, PIANP, PIGR, PLCD1, PLEKHO2, PLXNA1, PNMA2, PPIA, PPIL1, PPP1R2, PPP3R1, PRDX3, PRRG4, PRSS1, PRTFDC1, PSMD6, PSPH, PTER, PTPA, PTPMT1, PTPN11, PTPN9, PTPRR, PYCR1, QPCT, RAB3IL1, RDH16, REG4, RGMB, RND1, RNF215, ROR1, RTN4RL1, S100A13, S100A16, SAP30, SCG5, SCN3B, SCN4B, SDCBP2, SDF2, SELENOS, SEMA3G, SEMA5B, SEMA6D, SENP8, SERPINB2, SEZ6L, SFRP1, SH3BGRL2, SH3PXD2B, SLAMF8, SLIT2, SLITRK1, SLITRK5, SMAD5, SMAP1, SMOC1, SMOC2, SNRPF, SPACA5, SPART, SPC25, SPINK2, SPON2, SPP1, SST, ST8SIA4, ST8SIA6, STARD7, STK3, STMN1, STMN2, SUMO2, SUMO3, SUMO4, SYT5, TAC1, TAGLN2, TATDN3, TAX1BP3, TBCA, TCEAL3, TCEAL5, TCF21, THOP1, TIPRL, TMEM132B, TMEM132D, TMOD2, TMOD3, TMPRSS11D, TNFRSF18, TNFRSF21, TP53I11, TPK1, TRAPPC3, TREM1, TRIM9, TSTD1, TTC1, TTC9, TXNRD1, UBE2I, UBE2N, UBE2W, UBE2Z, UBXN4, UCHL1, UCHL5, UFC1, UGP2, UNC5A, UNC5D, VCPIP1, VIP, VPS4A, VSNL1, VWC2, WFDC2, WNT10B, YWHAB, YWHAE, YWHAG, YWHAH, YWHAZ, ZC3H12A, ZNF41

Column: ALZ-21-e70894-s001.xlsx-Table_S14-Table_S14_Results_of_differential_protein_abundance_analysis_for_longiutidnal_language_adjusted_for_APOE4_status
Genes (357): ACBD7, ACHE, AFM, AGAP3, AGFG1, AGR2, AKR1B1, ALDOA, AMPH, AP1B1, APOB, AREG, ARF1, ARF3, ARL2, ARMC5, ASB9, ASPSCR1, ATE1, ATG7, ATP5PF, ATP6V1F, BAG6, BCDIN3D, BMP5, BMP6, BOLA3, BORCS5, BPNT1, BRSK2, BSG, C1QL2, CAB39, CAB39L, CABP7, CALB2, CALCB, CAMK2A, CAMK2B, CAMK2D, CAMLG, CAND1, CBFB, CBLN4, CCDC24, CCK, CCL25, CD1B, CD2, CD200, CD248, CDK5RAP3, CDON, CEP20, CFHR4, CFL2, CHAC2, CHCHD7, CHFR, CHGB, CHIT1, CHN1, CHRD, CINP, CLUL1, CNOT1, CNOT9, CNP, CNRIP1, COLGALT1, COMTD1, COX5A, CRKL, CRP, CRYZL1, CTF1, CYB561D1, CYREN, DCC, DCLK1, DCUN1D1, DCUN1D5, DGCR2, DLG2, DLG4, DLK2, DNAJB9, DOC2B, DSG2, DTD2, DYNC1LI2, ECM1, EFHD2, EIF1AD, EIF4B, EIF4G2, ELAVL2, ELL, ENO1, EPHA3, EPHA5, EPHB2, EPN1, EPS15L1, ESAM, FABP3, FAF2, FAM163B, FAM3D, FAP, FGF19, FH, FKBP1A, FMR1, FOXO1, FREM1, FZD10, FZD8, FZD9, G3BP2, GAGE2A, GAP43, GARS1, GAS7, GDI1, GFRA2, GGA3, GGCT, GHR, GLTP, GLUL, GPI, GSR, GUK1, HAGH, HAGHL, HAX1, HCLS1, HDGFL3, HID1, HOMER1, HPCAL1, HPRT1, HS3ST3A1, HSP90AA1, HSP90AB1, HSPH1, HYKK, IDI1, IFNA14, IGBP1, IL15, IL3RA, IRF1, IRF6, ISOC1, JAG1, KBTBD11, KCTD2, KIRREL2, KMT2C, LACTB2, LGALS1, LIN7A, LIN7B, LMO4, LRFN2, LRRN1, LRTM2, LUM, MAP1LC3A, MAP2K1, MAP4K1, MAPK1, MAPK8, MAPK9, MAPRE3, MAT2B, MCEE, MDH1, MET, MMP10, MOB4, MPI, MRC2, MRPL12, MTMR7, MVK, NAPB, NBL1, NCKIPSD, NCOA7, NECAB3, NECTIN1, NEFH, NEFL, NEGR1, NETO1, NFIA, NME1, NPTX2, NPTXR, NRCAM, NRGN, NRP2, NSFL1C, NT5DC3, NTN1, NUDT2, NUDT3, NUDT7, OAT, OTULIN, PAFAH1B2, PCDH1, PCSK1, PCSK2, PDCD5, PDE1B, PDGFRA, PDHX, PDLIM4, PDYN, PEA15, PEBP1, PEX14, PFDN2, PFDN4, PGAM1, PGK1, PGP, PHPT1, PHYHIPL, PIANP, PICK1, PLA2R1, PLCB1, PLCD1, PLEKHO2, PLXNA1, POP7, PPIA, PPIL1, PPME1, PPP1R1A, PPP1R2, PPP2R5D, PPP3R1, PRDX3, PRTFDC1, PSMA1, PSMA2, PSMA4, PSMA7, PSMB4, PSMB5, PSPH, PTER, PTPA, PTPMT1, PTPRR, PXDNL, QPCT, RABL6, RBFOX1, RBFOX2, RDH16, RFNG, RGMB, RHOT1, RND1, RNF215, ROBO1, ROR1, RTN4RL1, S100A13, S100A16, SCFD1, SCG5, SCN3B, SELENOS, SEMA5B, SENP8, SERPINB2, SERPINF2, SEZ6L, SEZ6L2, SFRP1, SH3BGRL2, SH3GL2, SH3PXD2B, SHANK3, SLIT2, SMAD5, SMAP1, SMARCC1, SMOC1, SMOC2, SMURF1, SNRPF, SNX4, SPART, SPC25, SPINK13, SPON2, SPP1, SPRN, SSR2, ST13, STAR, STMN1, STMN2, SUMO3, SUMO4, SURF1, SYNE2, SYT5, TAGLN2, TATDN3, TBCA, TCEAL3, TCEAL5, THY1, TIPRL, TMEM132D, TMIGD2, TMOD2, TMOD3, TNFRSF18, TNFRSF21, TP53I11, TPT1, TREM1, TRIM9, TSTD1, TTC1, TTC9, TXNRD1, UBE2H, UBE2N, UBE2Z, UBL4A, UCHL1, UFC1, UGP2, UNC5D, VCPIP1, VIP, VPS29, VPS4A, VSNL1, WNT10B, YWHAB, YWHAE, YWHAG, YWHAH, YWHAZ
